Gene lists read by software from the paper's tables and supplementary files (Rummagene). Names were converted to human gene symbols, whatever the organism studied; row order is not kept.

Genes (28): ATF4 ATG5 BNIP3 CAT CCL2 CS CSF1 CSF1R DDIT3 GAPDH GPX1 GPX4 HSPA1B HSPA5 IL10 IL4 IL6 LPL PPP1R15A PRDX1 PRDX2 PSMA7 PSMD4 SOD1 SOD2 SOD3 TFAM XBP1
Column: 12944_2026_3016_MOESM1_ESM.docx-1-Gene_name

Paper: PMC13660247
